Paper: PMC7079160 (part 1 of 3)
Source: Rummagene, which extracts columns of genes from supplementary tables. Genes are given as human symbols even where the study used another organism, and not in the table's order.

Column: GCC-59-295-s002.xlsx-3-Unnamed_5
Caption: Frozen tumor biopsies from 10 patients with BPDCN (Table **S1**)  Appendix S2. Tables  Click here for additional data file
Genes (27): ADGRG7, AFDN, AGAP2, AHI1, CACNB2, EPDR1, F11, FMO3, FPGT, GLCCI1, GRB10, ICA1, IKZF1, ITGAV, KLHL1, MALL, MTHFD1L, PLEKHO1, PMS1, RMND1, RNF166, RPA3, SPMIP7, STXBP5, TCF7L1, TMTC1, ZC3H18

Column: GCC-59-295-s002.xlsx-3-Unnamed_6
Caption: Frozen tumor biopsies from 10 patients with BPDCN (Table **S1**)  Appendix S2. Tables  Click here for additional data file
Genes (33): CCR5, CD36, EPB41, EPDR1, FAM171B, FAT1, FMO3, FPGT, GLCCI1, GLIS3, GRB10, IQGAP2, KLHL1, MALL, MARCHF9, MYB, NAV2, NRG1, PIK3C2G, PPFIBP1, PPP1R26, PTPRD, SEPTIN7, SPMIP7, ST6GALNAC3, SUPT3H, SYNE1, TFG, TFPI, TMTC1, UGCG, VWA8, ZNF664

Column: GCC-59-295-s002.xlsx-7-Supplementary_Table_7_Genes_affected_by_genomic_rearrangements
Caption: Frozen tumor biopsies from 10 patients with BPDCN (Table **S1**)  Appendix S2. Tables  Click here for additional data file
Genes (51): ADGRG7, AFDN, AGAP2, AHI1, CACNB2, CCR5, CD36, EPB41, EPDR1, F11, FAM171B, FAT1, FMO3, FPGT, GLCCI1, GLIS3, GRB10, ICA1, IKZF1, IQGAP2, ITGAV, KLHL1, MALL, MARCHF9, MTHFD1L, MYB, NAV2, NRG1, PIK3C2G, PLEKHO1, PMS1, PPFIBP1, PPP1R26, PTPRD, RMND1, RNF166, RPA3, SEPTIN7, SPMIP7, ST6GALNAC3, STXBP5, SUPT3H, SYNE1, TCF7L1, TFG, TFPI, TMTC1, UGCG, VWA8, ZC3H18, ZNF664

Column: GCC-59-295-s002.xlsx-10-Supplementary_Table_10_Genes_screened_for_deleterious_indels_and_SNVs
Caption: Frozen tumor biopsies from 10 patients with BPDCN (Table **S1**)  Appendix S2. Tables  Click here for additional data file
Genes (1257): ABL1, ABO, ACVR1B, ADCY1, ADCY2, ADCY3, ADCY4, ADCY5, ADCY6, ADCY7, ADCY8, ADCY9, ADGRE1, AGER, AGTR1, AHR, AICDA, AIM2, AKT1, AKT2, AKT3, ALOX5, ANAPC1, ANAPC10, ANAPC11, ANAPC13, ANAPC2, ANAPC4, ANAPC5, ANAPC7, ANGPT1, ANGPT2, ANGPT4, AOX1, APC, APC2, APEX1, APPL1, AR, ARAF, ARHGEF1, ARHGEF11, ARHGEF12, ARID1A, ARIH2, ARNT, ARNT2, ARRB1, ARRB2, ASH1L, ASXL1, ASXL3, ATF2, ATF4, ATF6B, ATM, ATR, ATRAID, ATRX, AXIN1, AXIN2, B2M, BACH2, BAD, BATF, BATF3, BAX, BCL10, BCL11B, BCL2, BCL2L1, BCL2L11, BCL6, BCL9L, BCR, BDKRB1, BDKRB2, BDNF, BID, BIRC2, BIRC3, BIRC5, BIRC7, BLK, BLNK, BMI1, BMP2, BMP4, BMX, BRAF, BRCA1, BRCA2, BTK, BUB1, BUB1B, BUB3, C1QBP, C8orf44-SGK3, CABIN1, CACNA1A, CACNA1B, CACNA1C, CACNA1D, CACNA1E, CACNA1F, CACNA1G, CACNA1H, CACNA1I, CACNA1S, CACNA2D1, CACNA2D2, CACNA2D3, CACNA2D4, CACNB1, CACNB2, CACNB3, CACNB4, CACNG1, CACNG2, CACNG3, CACNG4, CACNG5, CACNG6, CACNG7, CACNG8, CALCOCO2, CARD11, CARD9, CASP3, CASP8, CASP9, CBFA2T3, CBL, CBLB, CBLC, CCDC6, CCL2, CCL3, CCL5, CCNA1, CCNA2, CCNB1, CCNB2, CCNB3, CCND1, CCND2, CCND3, CCNE1, CCNE2, CCNH, CCR2, CCR6, CD101, CD14, CD160, CD163, CD19, CD1A, CD1C, CD1D, CD207, CD209, CD244, CD274, CD276, CD2AP, CD34, CD38, CD3E, CD4, CD40LG, CD44, CD46, CD48, CD7, CD79A, CD82, CD83, CD8A, CD8B, CD93, CDC14A, CDC14B, CDC16, CDC20, CDC23, CDC25A, CDC25B, CDC25C, CDC26, CDC27, CDC37, CDC42, CDC45, CDC6, CDC7, CDCP1, CDH1, CDIP1, CDK1, CDK2, CDK4, CDK6, CDK7, CDKN1A, CDKN1B, CDKN1C, CDKN2A, CDKN2B, CDKN2C, CDKN2D, CEACAM1, CEACAM5, CEBPA, CEBPB, CEBPD, CHAD, CHD8, CHEK1, CHEK2, CHRM1, CHRM2, CHUK, CIITA, CISH, CKS1B, CKS2, CLEC4C, CLEC9A, CNTF, CNTFR, COL1A1, COL1A2, COL2A1, COL4A1, COL4A2, COL4A3, COL4A4, COL4A5, COL4A6, COL6A1, COL6A2, COL6A3, COL6A5, COL6A6, COL9A1, COL9A2, COL9A3, COMP, CREB1, CREB3, CREB3L1, CREB3L2, CREB3L3, CREB3L4, CREB5, CREBBP, CRK, CRKL, CRLF2, CRTC2, CSF1, CSF1R, CSF2, CSF2RA, CSF2RB, CSF3, CSF3R, CSH1, CSH2, CTBP1, CTBP2, CTF1, CTLA4, CTNNA1, CTNNA2, CTNNA3, CTNNB1, CUL1, CUL2, CX3CR1, CXCL10, CXCL12, CXCL8, CXCR3, CXCR4, CXCR5, CXCR6, CYCS, CYLD, DAPK1, DAPK2, DAPK3, DAPP1, DAXX, DBF4, DCC, DCLRE1C, DDIT3, DDIT4, DHX58, DNMT3A, DUSP1, DUSP10, DUSP16, DUSP2, DUSP3, DUSP4, DUSP5, DUSP6, DUSP7, DUSP8, DUSP9, DVL1, DVL2, DVL3, E2F1, E2F2, E2F3, E2F4, E2F5, ECSIT, EDNRA, EDNRB, EFNA1, EFNA2, EFNA3, EFNA4, EFNA5, EGF, EGFR, EGLN1, EGLN2, EGLN3, EIF4B, EIF4E, EIF4E1B, EIF4E2, EIF4EBP1, ELK1, ELK4, ELOB, ELOC, EOMES, EP300, EP400, EPAS1, EPCAM, EPHA2, EPO, EPOR, ERBB2, ERC1, ESPL1, ETS1, ETV6, EYA2, EZH2, F2R, F2RL3, FADD, FAS, FASLG, FER, FGF1, FGF10, FGF11, FGF12, FGF13, FGF14, FGF16, FGF17, FGF18, FGF19, FGF2, FGF20, FGF21, FGF22, FGF23, FGF3, FGF4, FGF5, FGF6, FGF7, FGF8, FGF9, FGFR1, FGFR2, FGFR3, FGFR4, FH, FHL1, FLI1, FLNA, FLNB, FLNC, FLT1, FLT3, FLT3LG, FLT4, FN1, FOS, FOXO1, FOXO3, FOXP3, FYB1, FZD1, FZD10, FZD2, FZD3, FZD4, FZD5, FZD6, FZD7, FZD8, FZD9, FZR1, G6PC1, G6PC2, G6PC3, GADD45A, GADD45B, GADD45G, GAGE6, GATA1, GATA2, GATA3, GATA6, GDF15, GFAP, GFI1, GFI1B, GH1, GH2, GHR, GIMAP5, GLI1, GLI2, GLI3, GNA11, GNA12, GNA13, GNAI1, GNAI2, GNAI3, GNAQ, GNAS, GNB1, GNB2, GNB3, GNB4, GNB5, GNG10, GNG11, GNG12, GNG13, GNG2, GNG3, GNG4, GNG5, GNG7, GNG8, GNGT1, GNGT2, GP9, GPX1, GRB2, GRK6, GSK3B, GSTP1, GYPA, GYS1, GYS2, GZMA, GZMB, GZMH, HAVCR1, HAVCR2, HCK, HCLS1, HDAC1, HDAC2, HGF, HHIP, HIF1A, HMOX1, HOXB9, HRAS, HSP90AA1, HSP90AB1, HSP90B1, HSPA1A, HSPA1B, HSPA1L, HSPA2, HSPA6, HSPA8, HSPB1, IBSP, ICAM2, ICOS, ID2, ID3, IDH1, IDH2, IDO1, IFI16, IFI6, IFIH1, IFNA1, IFNA10, IFNA13, IFNA14, IFNA16, IFNA17, IFNA2, IFNA21, IFNA4, IFNA5, IFNA6, IFNA7, IFNA8, IFNAR1, IFNAR2, IFNB1, IFNE, IFNG, IFNGR1, IFNGR2, IFNK, IFNL1, IFNL2, IFNL3, IFNLR1, IFNW1, IGF1, IGF1R, IKBKB, IKBKE, IKBKG, IKZF1, IKZF2, IKZF3, IL10, IL10RA, IL10RB, IL11, IL11RA, IL12A, IL12B, IL12RB1, IL12RB2, IL13, IL13RA1, IL13RA2, IL15, IL15RA, IL17A, IL17D, IL17RA, IL17RB, IL18, IL19, IL1A, IL1B, IL1R1, IL1R2, IL1RN, IL2, IL20, IL20RA, IL20RB, IL21, IL21R, IL22, IL22RA1, IL22RA2, IL23A, IL23R, IL24, IL25, IL27RA, IL2RA, IL2RB, IL2RG, IL3, IL33, IL33R, IL3RA, IL4, IL4R, IL5, IL5RA, IL6, IL6R, IL6ST, IL7, IL7R, IL9, IL9R, INPP5D, INPPL1, INS, INSR, IRAK1, IRAK2, IRAK3, IRAK4, IRF1, IRF2, IRF3, IRF4, IRF5, IRF6, IRF7, IRF8, IRF9, IRS1, ITCH, ITGA1, ITGA10, ITGA11, ITGA2, ITGA2B, ITGA3, ITGA4, ITGA5, ITGA6, ITGA7, ITGA8, ITGA9, ITGAE, ITGAM, ITGAV, ITGAX, ITGB1, ITGB3, ITGB4, ITGB5, ITGB6, ITGB7, ITGB8, ITK, JAK1, JAK2, JAK3, JMJD7-PLA2G4B, JUN, JUNB, JUND, JUP, KAT6A, KAT6B, KCNH2, KDM4D, KDR, KIT, KITLG, KLF1, KLF4, KLK3, KLRB1, KLRD1, KLRK1, KMT2C, KRAS, LAG3, LAMA1, LAMA2, LAMA3, LAMA4, LAMA5, LAMB1, LAMB2, LAMB3, LAMB4, LAMC1, LAMC2, LAMC3, LAMP2, LAMTOR3, LAT, LAT2, LCK, LCP1, LCP2, LEF1, LEP, LEPR, LGALS1, LGALS3, LIF, LIFR, LITAF, LMO2, LOC102723407, LPAR1, LPAR2, LPAR3, LPAR4, LPAR5, LPAR6, LSP1, LTA, LTB, LY75, LYL1, LYN, MAD1L1, MAD2L1, MAD2L2, MALT1, MAP2K1, MAP2K2, MAP2K3, MAP2K4, MAP2K5, MAP2K6, MAP2K7, MAP3K1, MAP3K11, MAP3K12, MAP3K13, MAP3K14, MAP3K2, MAP3K20, MAP3K3, MAP3K4, MAP3K5, MAP3K6, MAP3K7, MAP3K8, MAP4K1, MAP4K2, MAP4K3, MAP4K4, MAPK1, MAPK10, MAPK11, MAPK12, MAPK13, MAPK14, MAPK3, MAPK7, MAPK8, MAPK8IP1, MAPK8IP2, MAPK8IP3, MAPK9, MAPKAPK2, MAPKAPK3, MAPKAPK5, MAPT, MAVS, MAX, MCL1, MCM2, MCM3, MCM4, MCM5, MCM6, MCM7, MDM2, MECOM, MEF2C, MET, MITF, MKNK1, MKNK2, MLH1, MLST8, MME, MMP1, MMP2, MMP9, MNDA, MOS, MPL, MPO, MRAS, MRTFA, MS4A1, MSH2, MSH3, MSH6, MTCP1, MTOR, MXI1, MYB, MYC, MYD88, NCAM1, NCF1, NCF2, NCF4, NCK1, NCKAP1L, NCOA4, NCR1, NCR2, NDRG1, NF1, NFATC1, NFATC2, NFATC3, NFATC4, NFE2, NFIL3, NFKB1, NFKB2, NFKBIA, NFKBIB, NFKBIE, NFKBIZ, NGF, NGFR, NKX3-1, NLK, NLRP1, NLRX1, NOD1, NOS2, NOS3, NOTCH1, NOTCH2, NPM1, NQO1, NR1D1, NR4A1, NRAS, NRP1, NT5E, NTF3, NTF4, NTRK1, NTRK2, OAS1, ORC1, ORC2, ORC3, ORC4, ORC5, ORC6, OSM, OSMR, OTUD5, OTUD7B, OTULIN, PAK1, PAK2, PAWR, PAX5, PAX8, PBX1, PCK1, PCK2, PCNA, PDCD1, PDCD1LG2, PDE2A, PDGFA, PDGFB, PDGFC, PDGFD, PDGFRA, PDGFRB, PDLIM2, PDPK1, PECAM1, PELI1, PGF, PHC1, PHC2, PHF2, PHLPP1, PHLPP2, PIAS1, PIAS2, PIAS3, PIAS4, PIK3AP1, PIK3CA, PIK3CB, PIK3CD, PIK3CG, PIK3R1, PIK3R2, PIK3R3, PIK3R5, PIM1, PIM2, PIM3, PIR, PKMYT1, PKN1, PKN2, PKN3, PLA2G4A, PLA2G4B, PLA2G4C, PLA2G4D, PLA2G4E, PLA2G4F, PLCB1, PLCB2, PLCB3, PLCB4, PLCG1, PLCG2, PLD1, PLEKHG5, PLK1, PML, PPARD, PPARG, PPIA, PPM1A, PPM1B, PPP2CA, PPP2CB, PPP2R1A, PPP2R1B, PPP2R2A, PPP2R2B, PPP2R2C, PPP2R2D, PPP2R3A, PPP2R3B, PPP2R3C, PPP2R5A, PPP2R5B, PPP2R5C, PPP2R5D, PPP2R5E, PPP3CA, PPP3CB, PPP3CC, PPP3R1, PPP3R2, PPP5C, PRDM1, PRKAA1, PRKAA2, PRKACA, PRKACB, PRKACG, PRKCA, PRKCB, PRKCG, PRKCQ, PRKDC, PRL, PRLR, PSIP1, PSMB8, PTCH1, PTCH2, PTEN, PTGDR2, PTGER1, PTGER2, PTGER3, PTGER4, PTGS1, PTGS2, PTK2, PTK2B, PTPN11, PTPN2, PTPN22, PTPN5, PTPN6, PTPN7, PTPRC, PTPRR, PTTG1, PTTG2, PVR, RABGEF1, RAC1, RAC2, RAC3, RAD21, RAD51, RAD52, RAF1, RAG1, RALA, RALB, RALBP1, RALGDS, RAP1A, RAP1B, RAPGEF2, RARA, RARB, RASA1, RASA2, RASGRF1, RASGRF2, RASGRP1, RASGRP2, RASGRP3, RASGRP4, RASSF1, RASSF5, RB1, RBL1, RBL2, RBX1, REL, RELA, RELB, RELN, RET, RHEB, RHOA, RIGI, RIOK3, RIPK1, RIPK2, RIPK3, RIPK4, ROCK1, ROCK2, RORC, RPS6, RPS6KA1, RPS6KA2, RPS6KA3, RPS6KA4, RPS6KA5, RPS6KA6, RPS6KB1, RPS6KB2, RPTOR, RRAS, RRAS2, RSAD2, RUNX1, RUNX1T1, RUNX2, RUNX3, RXRA, RXRB, RXRG, SARM1, SELL, SETMAR, SF3B1, SFN, SGK1, SGK2, SGK3, SH2D1A, SH3KBP1, SHARPIN, SHH, SIRPA, SIVA1, SKP1, SKP2, SLAMF1, SLC2A1, SMAD2, SMAD3, SMAD4, SMARCA5, SMARCAD1, SMARCD1, SMC1A, SMC1B, SMC3, SMO, SOCS1, SOCS2, SOCS3, SOCS4, SOCS5, SOCS6, SOCS7, SOS1, SOS2, SPI1, SPIB, SPN, SPP1, SRCAP, SRF, SRSF2, STAG1, STAG2, STAM, STAM2, STAT1, STAT2, STAT3, STAT4, STAT5A, STAT5B, STAT6, STK11, STK17B, STK3, STK36, STK4, STMN1, SUFU, SUZ12, SWAP70, SYK, TAB1, TAB2, TAB3, TAL1, TANK, TAOK1, TAOK2, TAOK3, TAP1, TAP2, TAX1BP1, TBK1, TBKBP1, TBX21, TCF12, TCF3, TCF7, TCF7L1, TCF7L2, TCL1A, TCL1B, TEC, TEK, TET1, TET2, TFDP1, TFDP2, TFG, TGFA, TGFB1, TGFB2, TGFB3, TGFBR1, TGFBR2, THBD, THBS1, THBS2, THBS3, THBS4, THEM4, THEMIS, THPO, THY1, TICAM1, TLR1, TLR2, TLR3, TLR4, TLR6, TLR7, TLR8, TLR9, TNC, TNF, TNFAIP3, TNFRSF10B, TNFRSF10D, TNFRSF11A, TNFRSF12A, TNFRSF1A, TNFRSF1B, TNFRSF25, TNFRSF4, TNFSF11, TNFSF12, TNFSF13B, TNFSF15, TNFSF4, TNIP1, TNN, TNR, TNXB, TOLLIP, TP53, TPM3, TPO, TPP1, TPR, TPT1, TRAF1, TRAF2, TRAF3, TRAF4, TRAF5, TRAF6, TRIB2, TRIM25, TRIM29, TSC1, TSC2, TSLP, TTK, TXN, TYK2, TYROBP, U2AF1, UBE2G2, UBE2N, USP15, VAV1, VCAM1, VEGFA, VEGFB, VEGFC, VEGFD, VHL, VSIR, VTCN1, VTN, VWF, WEE1, WEE2, WNT1, WNT10A, WNT10B, WNT11, WNT16, WNT2, WNT2B, WNT3, WNT3A, WNT4, WNT5A, WNT5B, WNT6, WNT7A, WNT7B, WNT8A, WNT8B, WNT9A, WNT9B, XCR1, XIAP, XRCC5, YWHAB, YWHAE, YWHAG, YWHAH, YWHAQ, YWHAZ, ZAP70, ZBTB16, ZBTB17, ZBTB7B, ZEB2, ZRSR2

Column: GCC-59-295-s002.xlsx-10-Unnamed_1
Caption: Frozen tumor biopsies from 10 patients with BPDCN (Table **S1**)  Appendix S2. Tables  Click here for additional data file
Genes (341): AKT1, AKT2, AKT3, ANGPT1, ANGPT2, ANGPT4, ATF2, ATF4, ATF6B, BAD, BCL2, BCL2L1, BCL2L11, BRCA1, C8orf44-SGK3, CASP9, CCND1, CCND2, CCND3, CCNE1, CCNE2, CD19, CDC37, CDK2, CDK4, CDK6, CDKN1A, CDKN1B, CHAD, CHRM1, CHRM2, CHUK, COL1A1, COL1A2, COL2A1, COL4A1, COL4A2, COL4A3, COL4A4, COL4A5, COL4A6, COL6A1, COL6A2, COL6A3, COL6A5, COL6A6, COL9A1, COL9A2, COL9A3, COMP, CREB1, CREB3, CREB3L1, CREB3L2, CREB3L3, CREB3L4, CREB5, CRTC2, CSF1, CSF1R, CSF3, CSF3R, CSH1, CSH2, DDIT4, EFNA1, EFNA2, EFNA3, EFNA4, EFNA5, EGF, EGFR, EIF4B, EIF4E, EIF4E1B, EIF4E2, EIF4EBP1, EPHA2, EPO, EPOR, F2R, FASLG, FGF1, FGF10, FGF11, FGF12, FGF13, FGF14, FGF16, FGF17, FGF18, FGF19, FGF2, FGF20, FGF21, FGF22, FGF23, FGF3, FGF4, FGF5, FGF6, FGF7, FGF8, FGF9, FGFR1, FGFR2, FGFR3, FGFR4, FLT1, FLT4, FN1, FOXO3, G6PC1, G6PC2, G6PC3, GH1, GH2, GHR, GNB1, GNB2, GNB3, GNB4, GNB5, GNG10, GNG11, GNG12, GNG13, GNG2, GNG3, GNG4, GNG5, GNG7, GNG8, GNGT1, GNGT2, GRB2, GSK3B, GYS1, GYS2, HGF, HRAS, HSP90AA1, HSP90AB1, HSP90B1, IBSP, IFNA1, IFNA10, IFNA13, IFNA14, IFNA16, IFNA17, IFNA2, IFNA21, IFNA4, IFNA5, IFNA6, IFNA7, IFNA8, IFNAR1, IFNAR2, IFNB1, IGF1, IGF1R, IKBKB, IKBKG, IL2, IL2RA, IL2RB, IL2RG, IL3, IL3RA, IL4, IL4R, IL6, IL6R, IL7, IL7R, INS, INSR, IRS1, ITGA1, ITGA10, ITGA11, ITGA2, ITGA2B, ITGA3, ITGA4, ITGA5, ITGA6, ITGA7, ITGA8, ITGA9, ITGAV, ITGB1, ITGB3, ITGB4, ITGB5, ITGB6, ITGB7, ITGB8, JAK1, JAK2, JAK3, KDR, KIT, KITLG, KRAS, LAMA1, LAMA2, LAMA3, LAMA4, LAMA5, LAMB1, LAMB2, LAMB3, LAMB4, LAMC1, LAMC2, LAMC3, LOC102723407, LPAR1, LPAR2, LPAR3, LPAR4, LPAR5, LPAR6, MAP2K1, MAP2K2, MAPK1, MAPK3, MCL1, MDM2, MET, MLST8, MTCP1, MTOR, MYB, MYC, NFKB1, NGF, NGFR, NOS3, NR4A1, NRAS, OSM, OSMR, PCK1, PCK2, PDGFA, PDGFB, PDGFC, PDGFD, PDGFRA, PDGFRB, PDPK1, PGF, PHLPP1, PHLPP2, PIK3AP1, PIK3CA, PIK3CB, PIK3CD, PIK3CG, PIK3R1, PIK3R2, PIK3R3, PIK3R5, PKN1, PKN2, PKN3, PPP2CA, PPP2CB, PPP2R1A, PPP2R1B, PPP2R2A, PPP2R2B, PPP2R2C, PPP2R2D, PPP2R3A, PPP2R3B, PPP2R3C, PPP2R5A, PPP2R5B, PPP2R5C, PPP2R5D, PPP2R5E, PRKAA1, PRKAA2, PRKCA, PRL, PRLR, PTEN, PTK2, RAC1, RAF1, RBL2, RELA, RELN, RHEB, RPS6, RPS6KB1, RPS6KB2, RPTOR, RXRA, SGK1, SGK2, SGK3, SOS1, SOS2, SPP1, STK11, SYK, TCL1A, TCL1B, TEK, THBS1, THBS2, THBS3, THBS4, THEM4, TLR2, TLR4, TNC, TNN, TNR, TNXB, TP53, TSC1, TSC2, VEGFA, VEGFB, VEGFC, VEGFD, VTN, VWF, YWHAB, YWHAE, YWHAG, YWHAH, YWHAQ, YWHAZ

Column: GCC-59-295-s002.xlsx-10-Unnamed_2
Caption: Frozen tumor biopsies from 10 patients with BPDCN (Table **S1**)  Appendix S2. Tables  Click here for additional data file
Genes (309): AGER, AICDA, AIM2, ALOX5, APEX1, ARIH2, ATRAID, B2M, BACH2, BATF, BCL10, BCL11B, BCL6, BLK, BLNK, BMI1, BMX, BTK, C1QBP, CABIN1, CALCOCO2, CARD11, CARD9, CBL, CBLB, CCL2, CCL5, CCR2, CD19, CD274, CD276, CD2AP, CD34, CD38, CD3E, CD4, CD40LG, CD44, CD46, CD79A, CD82, CD8A, CD8B, CDCP1, CDIP1, CEACAM1, CEACAM5, CEBPA, CEBPB, CEBPD, CHUK, CIITA, CISH, CSF2RB, CTLA4, CXCL10, CXCL12, CXCR4, CYLD, DAPP1, DCLRE1C, DHX58, ERC1, FAS, FASLG, FER, FLI1, FOXP3, FYB1, GATA1, GATA2, GATA3, GATA6, GDF15, GFI1B, GIMAP5, GPX1, GRK6, GZMA, GZMB, HAVCR1, HAVCR2, HCK, HCLS1, HMOX1, ICAM2, ICOS, ID3, IDO1, IFI16, IFIH1, IFNA1, IFNG, IKBKB, IKBKE, IKBKG, IKZF1, IKZF3, IL10, IL1B, IL1RN, IL2, IL2RA, IL2RB, IL3, IL4, IL6ST, INPP5D, INPPL1, IRAK1, IRAK2, IRAK3, IRAK4, IRF1, IRF2, IRF3, IRF4, IRF5, IRF6, IRF7, IRF8, ITCH, ITK, JAK1, JAK2, JAK3, JUNB, KIT, KITLG, LAG3, LAT, LAT2, LCK, LCP1, LCP2, LGALS1, LGALS3, LITAF, LSP1, LYN, MALT1, MAP3K14, MAP3K7, MAP4K1, MAVS, MECOM, MME, MNDA, MPL, MPO, MRTFA, MYB, MYD88, NCAM1, NCF1, NCF2, NCF4, NCK1, NDRG1, NFATC1, NFATC2, NFATC3, NFATC4, NFIL3, NFKB1, NFKB2, NFKBIA, NFKBIB, NFKBIE, NFKBIZ, NLRP1, NLRX1, NOD1, NQO1, NR1D1, NR4A1, NT5E, OAS1, OTUD5, OTUD7B, OTULIN, PAWR, PAX5, PBX1, PDCD1, PDCD1LG2, PDLIM2, PECAM1, PELI1, PIAS1, PIAS3, PIAS4, PIM1, PIM2, PIM3, PIR, PLCG2, PPIA, PPP3CA, PPP3CB, PPP3CC, PRDM1, PRKCQ, PRLR, PSIP1, PSMB8, PTGS1, PTGS2, PTK2B, PTPN2, PTPN22, PTPN6, PTPRC, PVR, RABGEF1, RAG1, REL, RELA, RELB, RIGI, RIPK1, RIPK2, RIPK3, RIPK4, RSAD2, RUNX1, RUNX1T1, SARM1, SH2D1A, SH3KBP1, SHARPIN, SIRPA, SIVA1, SOCS1, SOCS2, SOCS3, SPI1, SPIB, STAM2, STAT1, STAT2, STAT3, STAT4, STAT5A, STAT5B, STAT6, STK17B, SWAP70, SYK, TAB1, TAB2, TAB3, TAL1, TANK, TAP1, TAP2, TAX1BP1, TBK1, TBKBP1, TBX21, TCF12, TCF3, TEC, THEMIS, TICAM1, TLR1, TLR2, TLR3, TLR6, TLR7, TLR8, TLR9, TNF, TNFAIP3, TNFRSF10B, TNFRSF10D, TNFRSF11A, TNFRSF12A, TNFRSF1A, TNFRSF1B, TNFRSF25, TNFRSF4, TNFSF11, TNFSF12, TNFSF13B, TNFSF15, TNFSF4, TNIP1, TOLLIP, TPT1, TRAF1, TRAF2, TRAF3, TRAF5, TRAF6, TRIB2, TRIM25, TXN, TYK2, TYROBP, UBE2N, USP15, VCAM1, VSIR, VTCN1, XRCC5, ZAP70, ZBTB16, ZBTB7B

Column: GCC-59-295-s002.xlsx-10-Unnamed_3
Caption: Frozen tumor biopsies from 10 patients with BPDCN (Table **S1**)  Appendix S2. Tables  Click here for additional data file
Genes (254): AKT1, AKT2, AKT3, ARRB1, ARRB2, ATF2, ATF4, BDNF, BRAF, CACNA1A, CACNA1B, CACNA1C, CACNA1D, CACNA1E, CACNA1F, CACNA1G, CACNA1H, CACNA1I, CACNA1S, CACNA2D1, CACNA2D2, CACNA2D3, CACNA2D4, CACNB1, CACNB2, CACNB3, CACNB4, CACNG1, CACNG2, CACNG3, CACNG4, CACNG5, CACNG6, CACNG7, CACNG8, CASP3, CD14, CDC25B, CDC42, CHUK, CRK, CRKL, DAXX, DDIT3, DUSP1, DUSP10, DUSP16, DUSP2, DUSP3, DUSP4, DUSP5, DUSP6, DUSP7, DUSP8, DUSP9, ECSIT, EGF, EGFR, ELK1, ELK4, FAS, FASLG, FGF1, FGF10, FGF11, FGF12, FGF13, FGF14, FGF16, FGF17, FGF18, FGF19, FGF2, FGF20, FGF21, FGF22, FGF23, FGF3, FGF4, FGF5, FGF6, FGF7, FGF8, FGF9, FGFR1, FGFR2, FGFR3, FGFR4, FLNA, FLNB, FLNC, FOS, GADD45A, GADD45B, GADD45G, GNA12, GNG12, GRB2, HRAS, HSPA1A, HSPA1B, HSPA1L, HSPA2, HSPA6, HSPA8, HSPB1, IKBKB, IKBKG, IL1A, IL1B, IL1R1, IL1R2, JMJD7-PLA2G4B, JUN, JUND, KRAS, LAMTOR3, MAP2K1, MAP2K2, MAP2K3, MAP2K4, MAP2K5, MAP2K6, MAP2K7, MAP3K1, MAP3K11, MAP3K12, MAP3K13, MAP3K14, MAP3K2, MAP3K20, MAP3K3, MAP3K4, MAP3K5, MAP3K6, MAP3K7, MAP3K8, MAP4K1, MAP4K2, MAP4K3, MAP4K4, MAPK1, MAPK10, MAPK11, MAPK12, MAPK13, MAPK14, MAPK3, MAPK7, MAPK8, MAPK8IP1, MAPK8IP2, MAPK8IP3, MAPK9, MAPKAPK2, MAPKAPK3, MAPKAPK5, MAPT, MAX, MECOM, MEF2C, MKNK1, MKNK2, MOS, MRAS, MYC, NF1, NFATC1, NFATC3, NFKB1, NFKB2, NGF, NLK, NR4A1, NRAS, NTF3, NTF4, NTRK1, NTRK2, PAK1, PAK2, PDGFA, PDGFB, PDGFRA, PDGFRB, PLA2G4A, PLA2G4B, PLA2G4C, PLA2G4D, PLA2G4E, PLA2G4F, PPM1A, PPM1B, PPP3CA, PPP3CB, PPP3CC, PPP3R1, PPP3R2, PPP5C, PRKACA, PRKACB, PRKACG, PRKCA, PRKCB, PRKCG, PTPN5, PTPN7, PTPRR, RAC1, RAC2, RAC3, RAF1, RAP1A, RAP1B, RAPGEF2, RASA1, RASA2, RASGRF1, RASGRF2, RASGRP1, RASGRP2, RASGRP3, RASGRP4, RELA, RELB, RPS6KA1, RPS6KA2, RPS6KA3, RPS6KA4, RPS6KA5, RPS6KA6, RRAS, RRAS2, SOS1, SOS2, SRF, STK3, STK4, STMN1, TAB1, TAB2, TAOK1, TAOK2, TAOK3, TGFB1, TGFB2, TGFB3, TGFBR1, TGFBR2, TNF, TNFRSF1A, TP53, TRAF2, TRAF6

Column: GCC-59-295-s002.xlsx-10-Unnamed_4
Caption: Frozen tumor biopsies from 10 patients with BPDCN (Table **S1**)  Appendix S2. Tables  Click here for additional data file
Genes (158): AKT1, AKT2, AKT3, AOX1, BCL2, BCL2L1, CCND1, CCND2, CCND3, CDKN1A, CISH, CNTF, CNTFR, CREBBP, CRLF2, CSF2, CSF2RA, CSF2RB, CSF3, CSF3R, CSH1, CSH2, CTF1, EP300, EPO, EPOR, FHL1, GFAP, GH1, GH2, GHR, GRB2, HRAS, IFNA1, IFNA10, IFNA13, IFNA14, IFNA16, IFNA17, IFNA2, IFNA21, IFNA4, IFNA5, IFNA6, IFNA7, IFNA8, IFNAR1, IFNAR2, IFNB1, IFNE, IFNG, IFNGR1, IFNGR2, IFNK, IFNL1, IFNL2, IFNL3, IFNLR1, IFNW1, IL10, IL10RA, IL10RB, IL11, IL11RA, IL12A, IL12B, IL12RB1, IL12RB2, IL13, IL13RA1, IL13RA2, IL15, IL15RA, IL17D, IL19, IL2, IL20, IL20RA, IL20RB, IL21, IL21R, IL22, IL22RA1, IL22RA2, IL23A, IL23R, IL24, IL27RA, IL2RA, IL2RB, IL2RG, IL3, IL3RA, IL4, IL4R, IL5, IL5RA, IL6, IL6R, IL6ST, IL7, IL7R, IL9, IL9R, IRF9, JAK1, JAK2, JAK3, LEP, LEPR, LIF, LIFR, MCL1, MPL, MTOR, MYC, OSM, OSMR, PIAS1, PIAS2, PIAS3, PIAS4, PIK3CA, PIK3CB, PIK3CD, PIK3CG, PIK3R1, PIK3R2, PIK3R3, PIK3R5, PIM1, PRL, PRLR, PTPN11, PTPN2, PTPN6, RAF1, SOCS1, SOCS2, SOCS3, SOCS4, SOCS5, SOCS6, SOCS7, SOS1, SOS2, STAM, STAM2, STAT1, STAT2, STAT3, STAT4, STAT5A, STAT5B, STAT6, THPO, TSLP, TYK2

Column: GCC-59-295-s002.xlsx-10-Unnamed_5
Caption: Frozen tumor biopsies from 10 patients with BPDCN (Table **S1**)  Appendix S2. Tables  Click here for additional data file
Genes (124): ABL1, ANAPC1, ANAPC10, ANAPC11, ANAPC13, ANAPC2, ANAPC4, ANAPC5, ANAPC7, ATM, ATR, BUB1, BUB1B, BUB3, CCNA1, CCNA2, CCNB1, CCNB2, CCNB3, CCND1, CCND2, CCND3, CCNE1, CCNE2, CCNH, CDC14A, CDC14B, CDC16, CDC20, CDC23, CDC25A, CDC25B, CDC25C, CDC26, CDC27, CDC45, CDC6, CDC7, CDK1, CDK2, CDK4, CDK6, CDK7, CDKN1A, CDKN1B, CDKN1C, CDKN2A, CDKN2B, CDKN2C, CDKN2D, CHEK1, CHEK2, CREBBP, CUL1, DBF4, E2F1, E2F2, E2F3, E2F4, E2F5, EP300, ESPL1, FZR1, GADD45A, GADD45B, GADD45G, GSK3B, HDAC1, HDAC2, MAD1L1, MAD2L1, MAD2L2, MCM2, MCM3, MCM4, MCM5, MCM6, MCM7, MDM2, MYC, ORC1, ORC2, ORC3, ORC4, ORC5, ORC6, PCNA, PKMYT1, PLK1, PRKDC, PTTG1, PTTG2, RAD21, RB1, RBL1, RBL2, RBX1, SFN, SKP1, SKP2, SMAD2, SMAD3, SMAD4, SMC1A, SMC1B, SMC3, STAG1, STAG2, TFDP1, TFDP2, TGFB1, TGFB2, TGFB3, TP53, TTK, WEE1, WEE2, YWHAB, YWHAE, YWHAG, YWHAH, YWHAQ, YWHAZ, ZBTB17

Column: GCC-59-295-s002.xlsx-10-Unnamed_6
Caption: Frozen tumor biopsies from 10 patients with BPDCN (Table **S1**)  Appendix S2. Tables  Click here for additional data file
Genes (40): ABO, ACVR1B, CBFA2T3, CSF1, CSF2, CSF3, CXCR4, EPO, FLI1, FOS, GATA1, GATA2, GP9, GYPA, IKZF1, IL1A, IL1B, IL3, IL5, IL6, ITGA2B, ITGB3, KCNH2, KITLG, KLF1, LMO2, LYL1, MXI1, MYB, NCKAP1L, NFATC2, NFE2, NOTCH1, RIOK3, RUNX1, SPI1, STAT5A, TPO, TRIM29, VAV1

Column: GCC-59-295-s002.xlsx-10-Unnamed_7
Caption: Frozen tumor biopsies from 10 patients with BPDCN (Table **S1**)  Appendix S2. Tables  Click here for additional data file
Genes (80): AHR, CCL3, CCR6, CD101, CD160, CD244, CD34, CD4, CD44, CD7, CD8A, CD93, CRLF2, CXCR3, CXCR5, CXCR6, EOMES, ETS1, GAGE6, GATA3, GZMA, GZMB, GZMH, ICOS, ID2, IFI6, IFNG, IKZF1, IL10, IL12A, IL12RB1, IL12RB2, IL13, IL15, IL15RA, IL17A, IL17RB, IL18, IL1B, IL1R1, IL2, IL22, IL23A, IL23R, IL25, IL2RA, IL2RB, IL33, IL33R, IL4, IL5, IL7, IL7R, IL9, IRF4, ITGA4, ITGAE, ITGAM, KIT, KLRB1, KLRD1, KLRK1, LTA, LTB, NCAM1, NCR1, NCR2, NOTCH2, PDE2A, PTGDR2, PTPRC, RORC, RUNX1, SPI1, TBX21, THY1, TNF, TPP1, TSLP, ZBTB16

Column: GCC-59-295-s002.xlsx-10-Unnamed_8
Caption: Frozen tumor biopsies from 10 patients with BPDCN (Table **S1**)  Appendix S2. Tables  Click here for additional data file
Genes (74): ADGRE1, BATF3, CD14, CD163, CD19, CD1A, CD1C, CD1D, CD207, CD209, CD244, CD34, CD38, CD3E, CD4, CD48, CD83, CD8A, CDH1, CLEC4C, CLEC9A, CSF1, CSF1R, CSF2, CX3CR1, EPCAM, FLT3, FLT3LG, GFI1, ID2, IFNA2, IFNB1, IFNG, IKZF1, IL10, IL12A, IL17RA, IL1B, IL2, IL23A, IL3RA, IL6, IL7R, IRF2, IRF4, IRF8, ITGAE, ITGAM, ITGAX, KIT, KLF4, LAMP2, LY75, MME, MS4A1, NCAM1, NRP1, PTPRC, RELB, RUNX2, RUNX3, SELL, SIRPA, SLAMF1, SPI1, SPIB, SPN, TGFB1, THBD, THY1, TLR7, TLR9, TNF, XCR1

Column: GCC-59-295-s002.xlsx-10-Unnamed_9
Caption: Frozen tumor biopsies from 10 patients with BPDCN (Table **S1**)  Appendix S2. Tables  Click here for additional data file
Genes (396): ABL1, ADCY1, ADCY2, ADCY3, ADCY4, ADCY5, ADCY6, ADCY7, ADCY8, ADCY9, AGTR1, AKT1, AKT2, AKT3, APC, APC2, APPL1, AR, ARAF, ARHGEF1, ARHGEF11, ARHGEF12, ARNT, ARNT2, AXIN1, AXIN2, BAD, BAX, BCL2, BCL2L1, BCR, BDKRB1, BDKRB2, BID, BIRC2, BIRC3, BIRC5, BIRC7, BMP2, BMP4, BRAF, BRCA2, CASP3, CASP8, CASP9, CBL, CBLB, CBLC, CCDC6, CCNA1, CCND1, CCNE1, CCNE2, CDC42, CDH1, CDK2, CDK4, CDK6, CDKN1A, CDKN1B, CDKN2A, CDKN2B, CEBPA, CHUK, CKS1B, CKS2, COL4A1, COL4A2, COL4A3, COL4A4, COL4A5, COL4A6, CREBBP, CRK, CRKL, CSF1R, CSF2RA, CSF3R, CTBP1, CTBP2, CTNNA1, CTNNA2, CTNNA3, CTNNB1, CUL2, CXCL12, CXCL8, CXCR4, CYCS, DAPK1, DAPK2, DAPK3, DCC, DVL1, DVL2, DVL3, E2F1, E2F2, E2F3, EDNRA, EDNRB, EGF, EGFR, EGLN1, EGLN2, EGLN3, ELOB, ELOC, EP300, EPAS1, ERBB2, ETS1, F2R, F2RL3, FADD, FAS, FASLG, FGF1, FGF10, FGF11, FGF12, FGF13, FGF14, FGF16, FGF17, FGF18, FGF19, FGF2, FGF20, FGF21, FGF22, FGF23, FGF3, FGF4, FGF5, FGF6, FGF7, FGF8, FGF9, FGFR1, FGFR2, FGFR3, FH, FLT3, FLT3LG, FN1, FOS, FOXO1, FZD1, FZD10, FZD2, FZD3, FZD4, FZD5, FZD6, FZD7, FZD8, FZD9, GLI1, GLI2, GLI3, GNA11, GNA12, GNA13, GNAI1, GNAI2, GNAI3, GNAQ, GNAS, GNB1, GNB2, GNB3, GNB4, GNB5, GNG10, GNG11, GNG12, GNG13, GNG2, GNG3, GNG4, GNG5, GNG7, GNG8, GNGT1, GNGT2, GRB2, GSK3B, GSTP1, HDAC1, HDAC2, HGF, HHIP, HIF1A, HRAS, HSP90AA1, HSP90AB1, HSP90B1, IGF1, IGF1R, IKBKB, IKBKG, IL6, ITGA2, ITGA2B, ITGA3, ITGA6, ITGAV, ITGB1, JAK1, JUN, JUP, KIT, KITLG, KLK3, KRAS, LAMA1, LAMA2, LAMA3, LAMA4, LAMA5, LAMB1, LAMB2, LAMB3, LAMB4, LAMC1, LAMC2, LAMC3, LEF1, LPAR1, LPAR2, LPAR3, LPAR4, LPAR5, LPAR6, MAP2K1, MAP2K2, MAPK1, MAPK10, MAPK3, MAPK8, MAPK9, MAX, MDM2, MECOM, MET, MITF, MLH1, MMP1, MMP2, MMP9, MSH2, MSH3, MSH6, MTOR, MYC, NCOA4, NFKB1, NFKB2, NFKBIA, NKX3-1, NOS2, NRAS, NTRK1, PAX8, PDGFA, PDGFB, PDGFRA, PDGFRB, PGF, PIAS2, PIK3CA, PIK3CB, PIK3CD, PIK3CG, PIK3R1, PIK3R2, PIK3R3, PIK3R5, PLCB1, PLCB2, PLCB3, PLCB4, PLCG1, PLCG2, PLD1, PLEKHG5, PML, PPARD, PPARG, PRKACA, PRKACB, PRKACG, PRKCA, PRKCB, PRKCG, PTCH1, PTCH2, PTEN, PTGER1, PTGER2, PTGER3, PTGER4, PTGS2, PTK2, RAC1, RAC2, RAC3, RAD51, RAF1, RALA, RALB, RALBP1, RALGDS, RARA, RARB, RASGRP1, RASGRP2, RASGRP3, RASGRP4, RASSF1, RASSF5, RB1, RBX1, RELA, RET, RHOA, ROCK1, ROCK2, RUNX1, RUNX1T1, RXRA, RXRB, RXRG, SHH, SKP2, SLC2A1, SMAD2, SMAD3, SMAD4, SMO, SOS1, SOS2, SPI1, STAT1, STAT3, STAT5A, STAT5B, STK36, STK4, SUFU, TCF7, TCF7L1, TCF7L2, TFG, TGFA, TGFB1, TGFB2, TGFB3, TGFBR1, TGFBR2, TP53, TPM3, TPR, TRAF1, TRAF2, TRAF3, TRAF4, TRAF5, TRAF6, VEGFA, VEGFB, VEGFC, VEGFD, VHL, WNT1, WNT10A, WNT10B, WNT11, WNT16, WNT2, WNT2B, WNT3, WNT3A, WNT4, WNT5A, WNT5B, WNT6, WNT7A, WNT7B, WNT8A, WNT8B, WNT9A, WNT9B, XIAP, ZBTB16

Column: GCC-59-295-s002.xlsx-10-Unnamed_10
Caption: Frozen tumor biopsies from 10 patients with BPDCN (Table **S1**)  Appendix S2. Tables  Click here for additional data file
Genes (69): APC, ARID1A, ASH1L, ASXL1, ASXL3, ATM, ATR, ATRX, BCL9L, BRAF, BRCA1, CBLB, CBLC, CDKN2A, CHD8, DNMT3A, EP300, EP400, ETV6, EYA2, EZH2, FLT3, HOXB9, IDH1, IDH2, IKZF1, IKZF2, IKZF3, JAK2, KAT6A, KAT6B, KDM4D, KIT, KMT2C, KRAS, MAPK1, MET, MLH1, NPM1, NRAS, PHC1, PHC2, PHF2, PTEN, RAD52, RB1, RET, RUNX1, RUNX2, SETMAR, SF3B1, SMARCA5, SMARCAD1, SMARCD1, SRCAP, SRSF2, SUZ12, SYK, TET1, TET2, TP53, U2AF1, UBE2G2, VHL, WNT10A, WNT3, WNT7B, ZEB2, ZRSR2

Column: GCC-59-295-s002.xlsx-11-Supplementary_Table_11_Indels_and_SNVs_predicted_as_deleterious_by_Polyphen-2_SIFT; GCC-59-295-s002.xlsx-11-Unnamed_1
Caption: Frozen tumor biopsies from 10 patients with BPDCN (Table **S1**)  Appendix S2. Tables  Click here for additional data file
Genes (27): ARID1A, ASH1L, ASXL1, ASXL3, ATR, BRAF, CBLC, CHD8, CRLF2, EP400, ETV6, FGFR4, IKZF1, IL3RA, JAK1, MYC, NF1, NRAS, PDGFRA, PHC2, PIK3R2, RAD52, SMARCD1, SRSF2, TET2, WNT10A, ZRSR2
